Source: Rummagene, which extracts columns of genes from supplementary tables. Genes are given as human symbols even where the study used another organism, and not in the table's order.

Genes (7): APOA2, GIPR, IRS1, BCL2A1, CAV2, PEPD, TCF7L2
Column: ajcn150094.nxml--Unnamed_0
Caption: SNP in PEPD with erythrocyte phospholipid n–3 PUFAs (39). These interactions are summarized in **Table 1**  Summary of all eligible studies within the systematic review of gene-macronutrient interactions and T2D1Genetic locusTCF7L2GIPRIRS1PPARγAPOA2CAV2FABP1/2/3/4PGC-1αPEPDGRS

Paper: PMC5486199
